Source: Rummagene, which extracts columns of genes from supplementary tables. Genes are given as human symbols even where the study used another organism, and not in the table's order.

Genes (933): CHRDL1, CTIF, NEFL, PPP1R16B, SIX5, KDM2A, XKR5, SLC43A2, MINDY4, TESMIN, KIF1B, ZNF829, FKBP4, SLC38A10, BCAM, MUL1, EXOC6B, ZG16, MATCAP2, SOCS3, CDH24, SLC45A4, ARMC5, STON2, RASSF2, ZCWPW1, RABEP2, ACER3, UBXN4, TXLNG, ZER1, ARLN, TMEM214, DCUN1D5, GLIS3, ADAM15, TTC9, AKR1C2, MAPK15, ANP32E, SLC46A1, RBFOX2, GAS7, GVQW3, SLC5A5, STX1A, ADAMTSL5, GFOD1, SERF2, PBX1, NUCB1, NABP1, TRAF1, VMA12, PFKFB3, PRKCE, PCDHB11, CACUL1, PMP2, PCK1, F2RL2, RELCH, UNC80, RIMS3, SCN4A, PLXNA4, ESYT1, HR, ZNF134, NBPF11, PATZ1, MFN1, GPR171, PCSK7, ZNF765, FMO2, KLHL20, SIRPB2, SALL2, NONO, MTF1, SBK1, PPARGC1B, CFLAR, VDR, LRRC8C, SARM1, PRRT1, GINS4, PAX3, TAPBP, GATAD2A, DIRAS2, DEPDC5, EIF4E2, EDN2, THY1, KDM4E, MYO1A, COX10, FER1L6, CYP2C19, TPRA1, DLL4, PVRIG, SPAG17, ZNF251, ARL10, CD274, LMX1B, EFHC1, STARD4, ZNF597, GRM4, SAMD12, AMOT, TRAF7, ATRX, GPX3, DUSP22, HIP1, HIPK2, A1CF, CERS1, DLEU7, DGKQ, ENTPD1, NBPF8, XPO5, DGKE, SMARCA5, PPL, CCN4, ARRDC3, FTMT, GALNT10, SLC30A2, PPM1A, SHISA6, PML, N4BP3, RNF169, ARMH3, SLAMF8, C2orf66, DOT1L, COL5A1, CLEC4M, PRR3, BMP8A, TACR3, ING4, ZNF776, CRELD1, PLXNA2, MITF, COXFA4, PRLR, SLC16A14, PHF21A, PAQR8, NBPF12, HIF1AN, KIAA1671, TMT1B, TBR1, KIRREL2, ZIC5, ZNF90, GABRA3, SRL, STOM, CASTOR2, CLCN2, CAMK1G, SLC12A3, KLHL30, KNDC1, TRIM13, ETNK2, KCNIP1, ATXN7L3, LRRC59, H6PD, ST14, GOLGA7B, PCNT, PLCL1, NIBAN3, RNASEH2C, NIT2, PHC2, NTRK2, VXN, PRKCA, APPBP2, E2F3, ZKSCAN4, MEIS3, RAB11FIP4, POU3F3, SYT1, ACP3, NANOGNB, EIF2B3, IL1RN, ZNF664, DLAT, CYP8B1, CAMK1D, MYO1E, PSMD8, RPL27A, ILF3, DLGAP1, RASA2, ANAPC16, TRMT9B, HSPB7, IDO2, ATG14, CYP20A1, PLPP5, IRAK1, ALDH3B2, CIAO1, PRY, RFESD, MGST2, PIANP, ANGPT4, NCAPH, RAB2B, COA8, BBX, ADIG, PIP5K1A, C1orf74, NCOA1, HIF3A, WDR1, ASB16, MACO1, SVEP1, NBPF15, OPA1, CD209, IMPDH1, M1AP, GIT2, MTMR7, RXRB, TMPRSS4, CUX1, LYZL6, ZNF652, FAM43B, DZIP3, NOG, WIPF3, SLC6A15, PCBP4, ZNF703, COL23A1, PRKAA2, PODN, SYT7, U2SURP, KRT73, RIPK3, CREB1, SLC25A48, CPNE6, CSNK1G3, CREBZF, NBPF1, RAB39A, MOBP, PYROXD2, POTEM, EBF3, PKIA, TBCEL, PRSS22, CUL2, EFCAB14, PAIP2B, FKBP1A, EEF1AKMT3, SLC25A35, SMARCC2, GJB2, EIF2AK3, GIPC1, CREB5, DGCR8, FBLN1, CLIC6, AMER2, CHRNB2, FMNL3, ENPP6, PEG10, PRMT2, SAMD9, STOX2, RMI1, BNIP2, OR11A1, ACAN, STPG1, PLXDC1, PDS5A, CLEC4G, SMO, TMOD2, MYH14, LRP6, FAM171B, SPOCK2, ZFHX4, PURB, ZNF714, LRRC20, SCN8A, PDE4B, GLI3, TNS1, SLTM, SREBF1, TULP4, MAML3, TRA2B, TNNC1, IGFBP5, C6orf132, ZNF488, BET1L, RANBP17, YDJC, MON1A, EEF2KMT, MAPK8, MTA2, TIPE3, SLC27A4, USB1, TMEM170A, SYT2, AK4, ATP6V0D2, SLC35C1, ZNF346, PRPS2, RFLNB, MYADM, NHLRC4, ADARB2, ARHGAP32, NAA60, CNTNAP2, DDX17, NR6A1, NDEL1, CLMN, P2RY1, PPP2R1B, POU2F2, MCAM, PTPRJ, ATP6V0E1, COL4A3, SCAMP4, NDST1, CCDC121, SNX21, PLET1, XIRP1, CLCN7, SERTM1, MYBPHL, HIRIP3, SCAI, SPATA31H1, ADCY1, MRPL42, SEC16B, CALN1, GDF11, PTPN7, ADIPOQ, TRIM66, RUSC2, CNTNAP1, FAM120C, GRSF1, SHISAL1, ATG16L1, EPHB2, HK1, COX6B2, TMEM100, P2RY8, COPS2, ERLIN2, NACC2, KRT6A, SLAMF6, ITGA2B, PRKAG1, KPRP, SASH3, AGPAT4, VNN1, TMEM95, PUM1, PLA2G2D, PRDX2, LDB1, C1QTNF9B, ZNF329, KRT6C, TMC8, ERC1, ISCA2, RALGAPA2, GNAO1, LTA, NPPC, FICD, GLIPR1, ARSA, STC1, NECTIN4, GASK1B, PMM2, LIX1L, CUX2, RC3H1, CENPP, HYAL4, UBE3B, PACSIN1, KIF24, ST8SIA2, THRB, CLDN18, ITPRID2, MFAP3L, COX18, GIMAP5, LTB4R2, FUBP3, TMED7, MYBBP1A, TGM2, THBS1, BCL2L13, KIF1A, PRY2, SLC6A11, PCLO, WASHC4, KAT7, NBPF9, PBOV1, DAG1, BCL11A, TMEM135, RNF4, FHIP1A, TRIM41, TVP23C-CDRT4, TEAD3, YPEL4, MUC13, RBM20, AGT, TEX48, TESPA1, SLC30A8, STX17, NF2, DGKB, FHL3, APOBEC3C, SUMF2, CDRT4, GOLGA6L1, RANGAP1, LETM1, HLA-DPB1, RERG, GREB1, HHAT, TFRC, TMEM87A, PAX5, LPO, DHCR24, MFAP4, ZNF737, USP27X, NBPF3, GPRASP3, XRCC3, UPF3A, HBP1, MFHAS1, PIK3CD, WASF2, MMP8, DBF4B, ENY2, PMP22, IQSEC3, FBXO42, NMD3, SH2D3C, MDM2, SETD5, ALDH18A1, SH3BP2, HABP2, CD96, PAX7, C2orf68, LDLR, GCLM, ZSCAN29, CAPZB, ATP6V1C1, METTL8, INSYN1, LARP4B, HDAC11, TNFSF9, RHOBTB2, RBMS2, PDE1C, CD300LF, CBX6, BTBD7, HSPA6, PDE1B, LRFN4, LAPTM5, S100B, ARHGAP30, TRAPPC2, TRPC5, ATRNL1, DNAI2, STRADB, DBR1, KRTAP4-12, CMA1, GLT1D1, KLHL3, ST3GAL1, MOB3C, UTP25, ARHGAP31, XKR4, FAS, BCKDK, SLC7A5, PSG7, GFRAL, STXBP1, SNPH, PGR, EXOSC6, SLC25A36, ZNF185, RSBN1, ZNF557, ACBD7, MRPS21, TRABD2B, NCOA2, SHISA9, ITSN2, GJA3, CDV3, USP2, HECTD3, SATL1, ZNF814, STK32C, TAF11, ABCC12, KCNC4, SEL1L, FAM168B, MR1, SYDE1, CDK2AP1, URGCP-MRPS24, CAPNS1, LEMD2, PKNOX2, CAP2, NT5E, FGFBP3, CLEC3A, ARL4C, APOBEC3F, CD74, MPI, STOML2, ALX3, REL, RAB38, VCAN, KCTD15, HOXA9, NRIP3, TYW5, PCIF1, RARB, LRRC15, TANC1, LDLRAD3, ZBTB20, TNFSF8, PARD3B, EDIL3, ATG12, VGLL2, RGSL1, TGM4, KREMEN1, NOS1, PSG4, ADAMTS17, SLC41A1, PAPPA, DPP6, LZTR1, KBTBD2, KRTAP4-4, ZNF418, KRTAP4-2, CDK12, C5orf63, VSTM2B, SLX4, SMLR1, PIK3C2B, LYVE1, DEFB132, SGSM1, FAM194C, DGKA, PAX2, PLEKHG4B, SMPD3, PIRT, MRPL30, WLS, EIF4G3, COX15, TMEM25, FNTB, KLHL29, BEGAIN, SEC14L2, CTDSPL, SH3RF2, EVC, MTM1, STK38, ANKRD42, HECTD4, EPN2, CHST2, TUBB, EIF4EBP1, MTCL3, HTR3E, NTRK3, TNFSF4, ERBB4, FRYL, SPIB, EXOSC5, S100A7A, ZNF365, WNT2B, CACNB1, FOSL1, WDHD1, ATP2A2, AKT1, EXOSC2, DGKK, GOLGA6L6, PDHA1, ECE1, PTGIS, MLLT1, MCCC2, MAP3K8, CA13, CARM1, PLEC, SLC13A5, KLF6, ABL2, MTHFR, FBXW8, RPL23A, GUCY1A2, DCUN1D1, NOVA2, C1QTNF9, SH2D4A, PCDH7, ARL17A, MAPKBP1, TSPAN6, NBPF20, ERVH48-1, PTPN3, MED20, CNTD1, PPME1, SYNE3, BIN3, UMPS, GNPDA1, ACVR1B, ZNF33B, NFIA, FKBP5, DIAPH1, DND1, PCGF3, TLN2, LTBP2, RNF213, DZIP1, ZBTB39, KCNIP3, LARP1, ETFBKMT, ZC3H12A, FAM120A, ALX4, DMTN, NDUFA2, KCTD2, SBNO1, PLAGL2, C1orf198, HHIPL1, MACROH2A2, KAT6A, CALCR, NUDT4, TCF21, RORA, FXN, TRAF4, TTC38, USP51, SUPT16H, FOXP4, THTPA, CKMT1A, ZNF619, CHD6, PPARA, PTPN14, RHD, PSG8, KPNA3, CCDC34, WWOX, PLOD1, PRRG3, KLF13, GALK1, NCOA4, TIMM10B, CNP, HLA-E, JUP, SLC38A1, ANGEL1, TRIOBP, XKRX, GTPBP1, ALDH7A1, KCNB1, TSC22D1, PPP1R13B, RAB17, SH3TC2, PREX2, GLP1R, VANGL2, NMT2, M6PR, NECAB3, IDI2, SHC3, NKAIN1, CTTNBP2NL, TIMP2, CCDC9B, LRRC25, AFF3, ALDOB, NBPF4, BAK1, ST3GAL2, IL12RB2, ZNF320, YBX2, ZNF436, TMEM63C, GIMAP1-GIMAP5, TGFB2, ELP1, MCHR1, PCSK5, IMMP2L, L3MBTL2, SIRPB1, MLXIP, ATP7B, RBM18, CD34, FGFR3, CALR, SCN1B, NKD1, SLC46A3, CDH5, EMP2, GRAPL, FECH, KCNS1, MMP11, GGCX, CLTCL1, SPOUT1, ZDHHC16, LDHAL6A, TP53I11, DBT, RGS7, MAST3, TCHH, SLMAP, MOGAT3, TGFA, SCP2, SYNJ1, TRPC3, BNC2, GRIP2, MOB3A, CAMKK1, FAM222A, ADCK1, EXOG, NFASC, RBBP5, SLC9A5, AR, PGLYRP4, NBPF14, AXIN1, AMBRA1, CKMT1B, SERPINA6, NOD1, QRICH1, ZNF540, HEPACAM, PIP5K1C, TACC1, P2RY2, MTCL2, TRIM67, ONECUT2, ORAI2, C3orf70, SERTAD2, DVL3, CCER2, TSNARE1, DIPK2B, MEP1A, RASSF4, SCGB2B2, ATP2B2, KAZN, EHD4, LEPROTL1, SPRED2, PSG1, SPC24, ZNF629, NRP1, RAP1GAP2, IFT80, SEMA5A, B3GALT1, RUNDC3B, POTEF, KRT77, MTUS1, NDUFC2-KCTD14, GAB2, RAB12, CACNA2D4, TBC1D12, SOX13, UCK2, BTN2A2, UNC5B, UQCRQ, KIAA0930, TMEM26, COX4I1, ZNF416, SSC4D, DDX6, SZT2
Column: 12967_2022_3818_MOESM7_ESM.xlsx-miRDB-Unnamed_4
Caption: TargetScan and the miRDB database to predict the putative targets of miR-4443 (Additional file **7**)  Additional file 7: Table S6. miR-4443 target genes were predicted by TargetScan

Genes (1317): SLC25A1, WWTR1, ASB2, RAB15, OLFML3, GPAT3, DNAJC1, SLC16A1, CHST1, THBS4, NRARP, PPM1H, EPHX3, NTM, PPP1R14B, MTMR2, COL1A2, GALNS, GK, PROS1, INHBB, TNRC6C, GSTM4, TACC1, SLC29A4, CREG1, UGDH, SPATS2L, MXRA8, SNTB1, SERPINF1, NOD2, MYADM, AKR1C1, SYNPO2, MYH14, LIFR, SACK1D, RXRA, JCAD, ENAH, ACOT13, CD248, COL18A1, FZD10, RECK, SVIL, SLC16A14, FUT8, EPS8, TEAD2, MID2, CXCL1, MAP3K5, SPART, CD46, ZNF25, KYAT1, LRP12, MAPK12, ETNK2, CELF2, TOP1MT, MT2A, FTH1, SDR42E1, STOM, PGBD5, CPXM1, PKIG, DEPTOR, DGKD, PIR, PGM1, SOX13, NPR2, RGS16, TAGLN, ABHD11, FN1, FAM114A1, SEC24D, WLS, KLRG2, DPT, ZFY, FGF1, H3-3B, MXRA5, LOXL2, FOXO4, TSHZ2, PLXNC1, EDIL3, GCNT2, PHLDB1, CDC42BPA, BCHE, GUCY1A1, GPSM1, POU2AF3, RAP1GAP, LHX2, TM7SF3, MEGF9, MARVELD1, TOX, CCNE1, GABRA3, GNAZ, SORL1, POSTN, TRIM25, PPDPF, ATP2B1, DTX2, ELMO1, CDYL2, UBALD2, PDGFRL, PPT1, TENM4, RNF187, TENT5A, ITGB5, MAOB, RASSF2, RUNX1, ABCC1, PDPN, LIMS2, GJA5, G6PD, NTN4, TNS3, CREB3L1, MPHOSPH6, MT-ND5, ATXN10, GPX7, TSHZ3, GRAMD1A, WNT9A, ZC3H6, NOL3, ACTG2, SOX18, MRC2, LPAR1, ARHGEF10, CES1, PECAM1, GREM1, BAALC, GCLC, MAPRE3, MEGF6, ITPK1, PSD3, RCAN1, PIGZ, DEPP1, GCNT1, DCN, SLC35F2, LDHA, OLFML2B, PYCR2, FMO1, HOXB4, MYLK, IGFBP5, TMPRSS4, MMP13, CYS1, S1PR1, EFEMP1, ARTN, ABCC3, INSIG1, ID4, ZNF615, PHLDB2, IL1B, GUCY1B1, HEPH, SLC22A17, TRIM2, KCNN4, ADD3, POPDC3, COA6, CHIC1, PLXND1, CSRP1, UST, MMP2, TDP2, PAPSS2, FBN2, BID, ADAM8, NRP1, RFTN1, TRAPPC6A, GSTT2B, OSR2, BMP1, RNF144B, C1orf74, RPS6KB2, ABCA3, CHRM3, FHDC1, F2RL2, TGM2, CARD11, AMPD2, CERCAM, APBB1, CUL1, IGFL3, SLC2A9, COL3A1, ZER1, SULF2, GNA13, TOX2, SLC35F3, PKD2, PGM2, COL6A2, TPM1, HK2, DIAPH2, CBX7, LAMP5, CRY1, NPL, SLC3A2, TFAP2A, KLK14, GPC1, TAF9B, DYNLL1, SH3BGR, ZFAND5, RFLNB, SORBS1, LGALS2, GCLM, SDC2, P3H1, ABHD17C, DDR2, SMS, CHD3, PCMTD1, AEBP1, GABARAPL1, ENPP4, RAB40C, ADH7, DNAAF9, EIF6, ROBO1, MAMDC2, NUP210, SYNM, CALU, RPS6KA2, TNFRSF18, MPDZ, KDELR3, HCAR3, LYN, DIRAS1, MTUS1, SPARC, YWHAG, SOD3, PLPPR2, LAMB2, RALGDS, DMRT2, EIF1B, SEMA6D, AQP1, KCNK1, NOC2L, SFRP4, TALDO1, GNE, NPR3, CACNA2D1, LPP, ZNF808, LGALS9B, CCN4, HS3ST3B1, TAFA5, CHRDL1, AMTN, RERE, THBS3, B4GALNT1, NBL1, PLCXD1, HTRA3, R3HDM4, SFRP2, NMB, AJM1, CLIP4, ZNF37A, CXCL12, TWIST2, RGS12, RAB6B, MFGE8, NUDT14, RCAN2, C11orf96, GPI, SLC9A9, SAT1, CHL1, MMP11, RRP1, CHST2, FAM13B, HILPDA, RDH10, PTCH1, SLC6A6, DGKH, IFITM2, CMTM8, ACKR3, AMIGO2, BCL6, PPIF, MAPK10, B4GALT4, RHOBTB3, PCDH7, KRT15, CLIP2, DSE, ABHD4, COL4A2, CHCHD10, GRB10, WASF1, SLC6A8, SH3BP4, PCSK1N, CHODL, CAP2, REEP4, NFKBIZ, SPSB1, RNF217, ADPRHL1, ACTG1, MEX3B, ASF1A, ABCB6, FNDC3B, ACOT7, PRRX2, MAP1A, EDNRA, ECE1, CITED4, BBOX1, EPDR1, CYP4F3, COL16A1, POMT2, PTER, SMAD3, SPINT1, FBXO2, RARRES2, MEIS3, CYP4F11, PDLIM3, RCN3, PRSS23, PRELP, SIX1, FNBP1, ZDHHC8, KEAP1, ITGB6, GIT1, PPP2R5A, IL33, STRBP, KCTD12, COL5A1, ANKS6, TENT5B, BMP7, RIPK4, ZNF71, SLC7A2, LETM1, BARX2, BCAM, KCTD1, RIT1, COL4A1, STAP2, PLPP3, PPP1R14C, GAK, MAN1A1, HOOK1, EML1, EPHA2, MYH11, ZBTB47, SLC9A3, GGT5, PLOD2, TGFBR3, FOXF1, C1QTNF6, SH3PXD2B, ALDH3A1, GAPDH, SULF1, BPGM, GPR176, PXDC1, ZNF83, DEPDC7, MDGA1, ST14, CALD1, IL1A, GAL3ST4, MFAP2, WDR54, TLE2, CACNG4, BCL11A, XPR1, PER1, CLEC11A, DACT1, ZNF585B, PLBD2, VAV3, MSC, HSPG2, INO80C, ACSL1, GADD45B, PLPP1, SH3BP1, HK1, CDKN2B, ITGA11, CLU, DMPK, IL1R1, GATA6, ETFB, TMEM47, GAST, EEPD1, SRPX2, MT-CYB, MAPK11, MT1E, FBXO32, NXPE3, PPP1R12B, PDIA4, PHYH, FAM162A, BICC1, PLEKHG2, BASP1, DPYSL3, FSTL4, ADAMTS14, TXNRD1, ADAM12, FOXF2, MDFI, ENG, GSTM2, COL12A1, PLVAP, LIX1L, TBC1D9, ACTA2, BMP8A, VANGL2, ASPH, CCDC80, GRAMD2B, JAM3, IGFBP7, ADAP1, STARD13, ITGA9, MAN1A2, UNC13D, PTDSS1, SPARCL1, COX7A1, TMEM204, UGT1A6, FTL, NLRP1, CGAS, PCDH17, MLKL, LGI3, CKB, PODNL1, KDR, TLN2, CDH3, ATP12A, MAFG, KLF2, SOX2, ALDH1B1, RNF24, TPRN, ISLR, SLC12A2, NATD1, CAMKK1, HSPB6, ABCA13, MFAP5, AP1G2, CSGALNACT1, HMCN1, SLC1A5, MISP3, C1QTNF3, TPI1, NCALD, ALAD, GJC1, CDH11, ZYX, GSN, NSG1, LYPD6B, LOXL4, TSPAN2, MCAM, HMGA1, SH3BP2, IMPDH1, GLIS2, APOD, CPAP, OLFML1, SPEG, KCND3, CCL21, COPZ2, ANTXR2, NFIA, ECM2, LRRC15, POGLUT3, KDM5D, UAP1L1, CBR3, LMCD1, FDXR, CBX6, EN1, EMP3, ANXA10, NACC2, ASPN, HSPA4, CD55, CH25H, ADAMTS1, FAM89A, SPIRE2, TNFSF12, MGP, SHISA4, ATM, UFD1, TMEM119, UPK3B, POPDC1, PALM, SLC2A10, LTBP4, SLC39A14, ELMO3, TNFAIP6, KLF9, THRB, SOAT1, IL7R, DAAM2, SLIT3, GPX8, WNT2, ANKRD13B, KYAT3, SSC5D, MAP2, TTYH3, EFNA1, CYBRD1, PITHD1, CNNM1, FXYD6, REV3L, ZNF385A, SGMS2, PLK2, COL15A1, HTRA1, TLN1, SAPCD2, GLI2, ARID5B, TGFB3, BCAT1, MLLT11, ABCA2, S1PR3, RASGEF1B, FADS1, NUMBL, PDE4DIP, NNMT, NID2, NQO1, COL5A2, FXYD3, ARMCX1, HSPB8, SIPA1L2, TPSAB1, ACO1, EID3, NOTCH2, ARID4A, PPP1R3B, FNIP2, VIM, TMOD2, PROCR, HAP1, EIF5A2, SPTLC3, ERMP1, PNMA1, TNPO1, ADGRL4, PLPP4, FBLN5, USB1, DENND4A, CREBRF, PRIMA1, IRAG1, WSB2, WDR81, PRKG1, RUFY3, CRB3, AQP3, MTURN, ZNF469, SLC7A8, MARCHF2, ELN, TPM2, MSRB3, CNKSR1, GALE, IGF2, LYPLAL1, SSPN, KCNMA1, MT-CO1, LUM, EFEMP2, LIPT2, SLC20A2, FECH, B3GNT7, PPP1R14A, MAPRE2, COL6A3, RBP1, COL11A1, ENPEP, RASL12, SCARF2, TMEM263, SOX9, EDDM13, ENO1, TMEM37, MRAP2, SLC4A11, RSPO3, SLC44A1, EHF, PALLD, SLC38A6, SLC7A11, KIAA1549L, GADD45A, SLC16A9, AKR1B1, IL4R, INAFM2, SH3TC1, KYNU, PLEKHF1, SP6, MYH10, F13A1, FABP3, CFLAR, RASSF3, MITF, ZNF532, DAB2, CPNE2, FNDC1, WIPI1, MXRA7, SLC25A23, GLT8D2, DDX3Y, ARL10, TTYH2, SERPINH1, TPPP, FBN1, ADAMTS7, MUC1, FZD7, IGIP, AOC3, EPHA4, OR2A7, CHPF, FILIP1L, DENND2D, TBC1D2, SLIT2, EMILIN1, VWA5A, ELFN1, SLC35D1, TRIM16, EMP2, RGS2, PXDN, SCD, SERPINB2, MAP1B, ZFTA, FAP, BGN, GALNT10, SQSTM1, CCDC8, ARL4C, LIMCH1, TMT1A, PRRG2, NUAK1, ZHX2, SLC12A4, ME1, PARVB, SLC35G1, TMEM260, ZDHHC2, KLF6, RAMP3, CPXM2, ADARB1, ENC1, PDGFRB, IER3, CBR1, ZEB1, MMP14, LAMA4, TMCC2, TENM3, PLA2G4A, GALNT2, AGFG1, NR2F1, CCDC146, PRR15L, DENND2B, FLNC, DMTN, FOXP2, RNF141, PHETA2, ZNF467, ACO2, CTSK, CFAP251, CMTM3, MYPOP, CLDN5, NAMPT, SH3YL1, LAMB1, FZD6, KRT17, RGS5, ALDH5A1, ZNF488, STMN3, PDLIM7, METTL27, TSKU, ARHGAP32, FUOM, CASTOR2, SLC4A3, DPF1, NDRG4, VPS37D, BMP8B, CHRDL2, TGFB2, POU2AF1, GPR155, MATN2, ADAM19, FOXE1, GNG2, OLFM1, ATP1B1, MT-ND1, SMAD7, DGCR6L, GXYLT2, RAB3IL1, TNS2, ANPEP, ARHGAP31, PDGFC, TNS1, RTN4R, DKK3, CNN1, PLSCR4, CRISPLD2, CRYL1, ANGPTL4, SEL1L3, PFKFB4, CFL2, CRISPLD1, PELI2, IDH1, TGFB1I1, KIRREL1, NID1, CREM, ATRN, PCOLCE, CDR2L, SPON1, CABYR, ITGA1, TNFRSF10D, JPH1, DNAJB1, GRINA, HSPA12A, SOX7, SHROOM2, RHOBTB1, CALB2, TRNP1, BTG2, PLN, MKNK2, MMP12, FKBP10, CRYBG1, CEBPA, MAPK8IP2, CCL20, VASH1, CXCL5, HS6ST2, RAP2B, ANG, SFRP1, LMOD1, RASL11A, ZNF706, ITGAV, CNTNAP1, PDGFB, DDIT4, TSPAN7, SH3BGRL, GPNMB, IRX3, AGR2, LOXL1, NCOR2, PLAAT3, ALCAM, GAS1, FSTL1, SLC2A12, STX19, AKR1C3, PRKX, A4GALT, AKR1C2, ARHGEF17, RBPMS, NES, ST3GAL1, TPST1, TMEM116, CPA3, ABL1, SIPA1L3, TWSG1, STC2, ZFP36L2, CAMSAP2, PODN, MAP3K21, KIF26B, LDLRAD4, CYP2R1, LGALS1, PTK7, FNBP1L, SLC25A27, FBXL8, PTPRG, ALDH3A2, RASA3, DUSP10, HOXD8, NKX6-1, ABHD2, DUSP16, MRAS, CASK, ADAMTS2, GSR, ZDHHC11B, ZNF280C, VWF, CCN2, HOXB2, CCDC71L, JAZF1, ANTXR1, NIPSNAP3A, SAMD12, STAU2, HTATIP2, STARD7, PTPRJ, COL8A1, NTRK2, TCF12, UTRN, USP9Y, NIPAL1, SOCS2, ZNF714, PRICKLE1, RIPOR1, ADAM23, NFIC, PRRX1, TRPC1, DZIP1L, FAM20C, INKA1, MAP3K14, BTC, PLA2R1, YPEL2, STEAP4, PGD, NCF2, ACKR1, HORMAD1, FBLN2, SNAI1, RBMS3, CDK14, AXL, A2M, MOB3B, CCL26, CDK5RAP2, CEL, APLNR, LRRC4, KIF16B, PPP1R26, GMDS, NRCAM, ARSB, FMOD, CIART, OVOL2, GLI1, GABRE, TOR3A, ABO, MYL9, LRRC75B, GPSM2, USP12, GADD45G, SAMD10, TPSB2, KANK2, TGFA, SEPTIN11, CPQ, SLC46A3, IRS2, N4BP2L2, MBNL2, COL1A1, BROX, ATP2B4, NKX1-2, CFH, KIAA0930, WFS1, LPAR3, RBPMS2, AKR1B10, PTGIS, NABP1, IFNGR2, RTL6, PTPRM, MCUB, CTPS1, UBTD1, CYP2S1, GPC6, CHST7, LOX, CILK1, COLEC12, LRP1, COL8A2, SYK, CTHRC1, C1orf226, CDH24, FHL1, GSTM3, CHN1, NFE2L2, ANGPTL2, SOCS3, IL6, MMP19, FILIP1, RHOU, PRDX6, CRMP1, DYRK1B, FADS2, TMEM158, CRYZ, COL5A3, TIMP1, IL23A, RAI2, CADPS2, SLC7A5, OAF, EEIG2, KRT75, LBH, KCNS3, RUNX2, COL7A1, DAPK1, JPT1, SELENOM, ISM1, CCDC9B, KLHL5, LRRC32, SEMA6C, TRIM24, ADAMTS12, ITPKB, SETBP1, SHC2, CCDC190, CLIP3, CREB3L2, VCAN, ITM2C, RASD2, GNAL, ABHD3, GAS7, WDR72, BLVRB, P3H4, CAVIN3, TXN, PGAP4, SLC12A8, ATP8B2, AGPS, KCTD17, FIBIN, TIMP3, CACNA1H, RHBDD2, SLC36A1, CORO2A, IKBIP, CSRNP1, CYP4X1, TNFSF9, NIBAN1, HAS2, CRTAP, GAS6, MTCL1, SERPING1, ANXA6, IER5, TMSB10, ALDH1A1, IL36G, SLCO3A1, ZNF296, RAB23, NREP, IRF6, CMAS, UCN2, HS3ST1, TUBA1A, BARX1, AKAP12, PTGR1, EIF4E3, BOC, STON1, CCDC69, GASK1B, GPX2, SYT1, CAMK2G, MPP3, DUSP6, PGM2L1, HEYL, FGL2, IRX5, KCNE3, SPP1, SUSD1, NKX2-8, ESM1, HEG1, TIPE3, NAP1L2, CMTM7, DES, PRDX1, COL10A1, PMP22, LHFPL6, DACT3, RAMP2, ZC3HAV1L, TMEM51, TP63, SPOCK1, HLF, PDE3A, POLR3G, RALGPS1, WWC2, GNG4, ITM2A, NLGN2, P3H3, RIMKLB, EEIG1, FLYWCH1, FAH, ZNF703, PDE4A, SLC43A3, SYNDIG1, P2RY6, SELENBP1, PPP1R13B, WNT5A, RNF130, SACS, CWF19L2, CNOT6L, RGMB, VEGFA, ADGRG6, NEK6, PCCB, SPON2, ZNF416, PRKAR2B, COL6A1, OSGIN1, TMTC1, ULK1, FHOD3, CCN1, FERMT2, TMEM140, BAG2, LAMC1, NEXN, ZSCAN31, PRR5L, STXBP1, TKT, ZCCHC24, CCL11, MT1X, THY1, RBM19, ALDH1L2, S100A11, CDKN2D, ADCY6, KRT31, SRXN1, ADGRA2, PANX2, ADRA2C, CST1, ATG16L2, SPTSSA, CD9, CRELD1, GLRX3, CAVIN2, IL22RA1, FKBP7, NOXA1, PRKAB2, TRPV4, LRRC17, RGMA, RAB5IF, SEPTIN5, ZBTB7C, MAP3K8, PMEPA1, MMD, TIMP2, TPD52L1, ETS2, THBS2, FLRT3, PDE5A, F2R, EPHX1, ZC3H7B, CXCL8, CCL28, MRGPRF, SCN9A, IL1RAP, MGAT5, PLXDC2, MT-ND6, JMY, TMX4, RAB40B, TNC, NPDC1, GRB7, FOXO1
Column: 12967_2022_3818_MOESM6_ESM.xlsx-select_module_genes-Unnamed_0; 12967_2022_3818_MOESM6_ESM.xlsx-select_module_genes-geneSymbol
Caption: Table S4. After quality assessment, a scale-free network was constructed by selecting β = **6**  Additional file 6: Table S5. The result of WGCNA

Paper: PMC9795664
